Source: Rummagene, which extracts columns of genes from supplementary tables. Genes are given as human symbols even where the study used another organism, and not in the table's order.

Genes (7): C5, TNF, VCAM1, C3, MMP9, C4A, C2
Column: 13019_2025_Article_3425.nxml-Table_1-Protein

Paper: PMC12001406
